Paper: PMC12780142
Gene lists read by software from the paper's tables and supplementary files (Rummagene). Names were converted to human gene symbols, whatever the organism studied; row order is not kept.

Column: 41598_2025_Article_32272.nxml--Symbols
Genes (5): C6orf15, PRSS3, SERPINA2, TIMM8A, ZMYM2
